Paper: PMC12177984
Source: Rummagene, which extracts columns of genes from supplementary tables. Genes are given as human symbols even where the study used another organism, and not in the table's order.

Column: 12964_2025_Article_2298.nxml-Table_1-Cytokine
Genes (14): CCL2, CCL20, CCL7, CSF3, CXCL1, CXCL11, CXCL2, CXCL3, CXCL5, CXCL6, CXCL8, IL1B, NAMPT, TNFRSF11B

Column: 12964_2025_Article_2298.nxml-Table_2-Cytokine
Genes (13): CCL1, CCL17, CCL26, CCR3, CCR4, CCR8, CSF2, CX3CR1, CXCR1, IL16, IL21, IL9, TNFSF13
